Paper: PMC8448767
Gene lists read by software from the paper's tables and supplementary files (Rummagene). Names were converted to human gene symbols, whatever the organism studied; row order is not kept.

Column: 41389_2021_351_MOESM1_ESM.xlsx-Table_S1_ERBB2-associated_AREs-Symbol; 41389_2021_351_MOESM1_ESM.xlsx-Table_S1_ERBB2-associated_AREs-Ensembl_Gene_ID
Caption: an updated list of 564 over-expressed breast cancer ARE-mRNAs based on our previous analysis [**1**]  Supplementary Table S1
Genes (158): PAX9 PLEKHA6 MACO1 CHD6 TAP1 B4GALT3 ENAH COL12A1 MCCC2 CCN4 PRR15 CHRNA1 ENTPD7 SLC2A1 SHCBP1 CDK12 IDE ZBTB10 SSR1 PTPN14 MIA3 PHF8 CORIN OAS2 SOCS7 G3BP2 VEGFA SLC2A10 MMP13 HOXC11 SLC16A14 THBS2 CEACAM7 PTPN1 EME1 ARHGAP32 NEK2 ADIPOR2 KCTD5 SLC37A1 TANC2 DRC10 BPTF SALL4 GSTCD GNPNAT1 MSI2 LMX1B ITCH CACNB3 NACC2 FOXA1 CDC6 HPSE PLAUR CDH11 RPN2 LRFN2 CENPE ERCC4 CCDC125 COL5A2 LPCAT1 GPD2 CCND3 CORO2A SRXN1 CCNE2 KPNA1 GSK3B PLAU GRM8 ELK1 CCND1 GALNT7 MGAT4A ESM1 MAGED1 DNAJA4 ST3GAL1 TRIM11 CDYL2 COL10A1 CSNK1G1 PLEKHA8 TRIM59 GXYLT1 IGF1R SPATA13 CENPA SCAMP3 AHCYL2 PGK1 DLG3 IDH2 COL8A1 NIPA1 NCAPG TNFSF13B USP6 UBQLN1 PCDH17 KMO LRATD2 PCLAF MARVELD2 PANK3 NPTX2 BRD3 NKX3-2 TBC1D20 CNTNAP2 GOLGA3 INHBA TPD52 ZIC2 CDCP1 IGSF8 AVL9 EPSTI1 PCYT1A NOX4 BRI3BP IYD CD2AP DCAF17 ABCA12 CHML RABIF DIP2B IRF6 KIF16B MRPL47 THBS1 PRC1 SLC12A8 RNF152 HOXC10 CRACD NPNT IFIT2 COL3A1 FN1 KIF26B CMBL EDN2 SOX11 GRB2 PRRC1 EDEM1 ONECUT2 EAF1 DERL1 SRD5A3 BBS1 WNT2 F2R ZMYND19
